Paper: PMC3839234
Source: Rummagene, which extracts columns of genes from supplementary tables. Genes are given as human symbols even where the study used another organism, and not in the table's order.

Column: v1.xml-Table_1-Gene
Genes (6): CENPV, KIAA0513, LAMA3, PIGL, UNC13A, STK36

Column: v1.xml-Table_3-Gene
Genes (6): PTPRF, ARHGEF2, ARAP2, IFRD1, ST3GAL3, CNOT2
